Paper: PMC8340855
Source: Rummagene, which extracts columns of genes from supplementary tables. Genes are given as human symbols even where the study used another organism, and not in the table's order.

Column: Table_1.doc-0-ABCG2
Caption: end-polished, A-tailed, and ligated with adaptors. The exons of 436 cancer-related genes were captured (**Supplementary Table 1**)  Click here for additional data file
Genes (72): ABL1 ABL2 ACVR2A ACVRL1 ADA ADAM17 ADAM28 ADAMTS5 ADORA3 ADRA1A ADRA1B ADRA2A ADRA2B ADRA2C AKAP9 AKR1B1 AKR1D1 AKT1 AKT2 AKT3 ALDH1A1 ALDH1A2 ALK ALOX5 ANGPT1 ANGPT2 ANPEP APC APEX1 APOL3 AR ARAF ATM ATP11B ATR AURKA AURKB AURKC MMP16 MMP17 MMP19 MMP2 MMP20 MMP21 MMP24 MMP25 MMP26 MMP27 MMP3 MMP7 MMP8 MMP9 MPL MPRIP MSH2 MSH6 MSR1 MST1R MTAP MTOR MUTYH MYC MYCN MYD88 MYO18A NAIP NBN NCOA4 NF1 NF2 NFE2L2 NFKB1

Column: Table_1.doc-0-AXL
Caption: end-polished, A-tailed, and ligated with adaptors. The exons of 436 cancer-related genes were captured (**Supplementary Table 1**)  Click here for additional data file
Genes (72): BAP1 BCL2 BCR BIRC2 BIRC3 BIRC6 BIRC7 BLM BMPR1A BRAF BRCA1 BRCA2 BRIP1 BTK C1R C1S CA6 CABIN1 CAD CASP3 CBL CCNE1 CCR4 CD44 CDC73 CDH1 CDK2 CDK4 CDK5 CDK6 CDK8 CDKN1A CDKN1B CDKN2A CDKN2C CFLAR CHEK1 CHEK2 NFKB2 NOS2 NOTCH1 NPM1 NR0B1 NR3C1 NRAS NRG1 NTRK1 NTRK2 NTRK3 P2RY2 PALB2 PARP1 PARP2 PAX5 PDE5A PDGFRA PDGFRB PDK1 PDK2 PDK3 PDK4 PGGT1B PGR PIK3C2A PIK3C2B PIK3C2G PIK3C3 PIK3CA PIK3CB PIK3CD PIK3CG PIK3R1

Column: Table_1.doc-0-CHRM1
Caption: end-polished, A-tailed, and ligated with adaptors. The exons of 436 cancer-related genes were captured (**Supplementary Table 1**)  Click here for additional data file
Genes (72): CSF1R CSNK2A1 CTNNB1 CXCR4 CYP11A1 CYP11B1 CYP17A1 CYP19A1 CYP1B1 DDB1 DDR1 DDR2 DHODH DICER1 DNMT3A DPYD DRD1 DRD2 DRD3 DRD4 DRD5 EDNRA EGFR EGLN1 EML4 EPCAM EPHA2 EPHB4 EPRS1 ERBB3 ERBB4 ERCC3 ERCC4 ERCC5 ERG ESR1 ESR2 ESRRA PIK3R2 PIK3R3 PIK3R4 PIK3R5 PIM1 PKN1 PKN2 PKN3 PLAU PLCL1 PLK1 PMS1 PMS2 PNP POLA1 POLE PPARA PPARD PPARG PPP2R1A PRKAA1 PRKAA2 PRKCA PRKCB PRKCD PRKCE PRKCG PRKCH PRKCI PRKCQ PRKCZ PRKD1 PRKD2 PRKD3

Column: Table_1.doc-0-ESRRG
Caption: end-polished, A-tailed, and ligated with adaptors. The exons of 436 cancer-related genes were captured (**Supplementary Table 1**)  Click here for additional data file
Genes (72): ETV1 ETV4 ETV5 EWSR1 EXT1 EXT2 EZH2 EZR F2 FANCA FANCM FBXW7 FGFR1 FGFR2 FGFR3 FGFR4 FH FLCN FLT1 FLT3 FLT4 FNTA FNTB FOLH1 FOXL2 FRK FSHR FYN GATA2 GATA3 GFPT1 GNA11 GNAQ GNAS GNRHR GPRC5A GRIN1 GRIN3A PSEN1 PSEN2 PSMA8 PSMB10 PSMC2 PSMC5 PSMD7 PSMF1 PTCH1 PTEN PTGS2 PTK2 PTK2B PTPN11 PTPRS PYGM RAC1 RAD50 RAD51 RAF1 RARA RARB RARG RB1 RET RORA ROS1 RPS6KA3 RPS6KB1 RRM1 RXRA RXRB RXRG RYR1

Column: Table_1.doc-0-GRM5
Caption: end-polished, A-tailed, and ligated with adaptors. The exons of 436 cancer-related genes were captured (**Supplementary Table 1**)  Click here for additional data file
Genes (72): GSR GSTP1 HGF HMGCR HNF1A HOXB13 HRAS HSP90AA1 HSP90AB1 HSP90B1 HTR1A HTR1B HTR1D HTR2A HTR2B HTR2C HTR7 IDH1 IDH2 IFITM3 IGF1R IMPDH1 IMPDH2 ITGA5 ITGAL ITGAV ITGB1 ITGB3 ITGB5 JAK1 JAK2 JAK3 KCNH2 KCNH6 KCNH7 KDR KIT KLK2 SDC4 SDHA SERPINE1 SF3B1 SLC25A5 SLC25A6 SLC2A2 SLC3A2 SLC5A1 SLC5A2 SMAD4 SMARCB1 SMO SOX2 SPOP SRC SSTR1 SSTR2 SSTR5 STAT3 STK11 STRN SYK TACR1 TEC TEK TERT TET2 TFE3 TMPRSS2 TOP1 TOP1MT TOP2A TOP2B

Column: Table_1.doc-0-KRAS
Caption: end-polished, A-tailed, and ligated with adaptors. The exons of 436 cancer-related genes were captured (**Supplementary Table 1**)  Click here for additional data file
Genes (70): LCK LHCGR LMNA LTA4H LYN MAN2A1 MAP2K1 MAP2K2 MAP2K3 MAP2K4 MAP2K5 MAP2K6 MAP2K7 MAPK1 MAPK11 MAPK12 MAPK13 MAPK14 MAPK3 MAPK8 MAPK9 MAX MCL1 MDM2 MDM4 MED12 MEN1 MERTK METAP2 MLH1 MLH3 MMP1 MMP10 MMP11 MMP12 MMP13 MMP14 MMP15 TP53 TRIM33 TRPM8 TSC1 TSC2 TUBA1B TUBA1C TUBA3C TUBA4A TUBA8 TUBB1 TUBB3 TUBD1 TUBE1 TUBG1 TXNRD1 TXNRD2 TYK2 TYMS TYR U2AF1 VCL VDR VHL WEE1 WRN WT1 XIAP XPC XPO1 YES1 ZNF217
